Paper: PMC8487084
Source: Rummagene, which extracts columns of genes from supplementary tables. Genes are given as human symbols even where the study used another organism, and not in the table's order.

Column: mmc2.docx-0-Gene_name
Caption: Multimedia component 2
Genes (9): MMP9 GPX4 TP53 MMP2 SNAI1 SMARCA2 SLC7A11 PPIB SOD2
